Source: Rummagene, which extracts columns of genes from supplementary tables. Genes are given as human symbols even where the study used another organism, and not in the table's order.

Genes (34): EIF4G3, EIF4A1, LARP1, EIF4E1B, RNMT, NUDT3, METTL1, NUDT4, EIF3D, NCBP1, TGS1, NUDT11, SNUPN, CYFIP1, GEMIN5, EIF4E, RNGTT, NCBP3, EIF4E2, WDR4, NCBP2L, NSUN2, NUDT10, NUDT4B, LSM1, NUDT16, DCPS, CMTR1, CMTR2, IFIT5, EIF4E3, AGO2, DCP2, NCBP2
Column: Table_1.xlsx-S2-Table_S2_Summary_of_12_recognized_m7G-related_genes
Caption: literature (25)and GO (http://www.gseamsigdb.org/gsea/login.jsp). Information on TCGA and GSE15459 GC patients is shown in **Table S1**  Click here for additional data file

Genes (5): CTSV, GPX3, COL10A1, ELAPOR1, APOD
Column: fimmu-13-984149.nxml--symbol
Caption: prognostic m7GRG_score. The coefficients for each risk gene in the model are shown in **Table 1**  The five risk genes and their coefficients involved in the construction of the modelAPODCOL10A1GPX3KIAA1324CTSV

Paper: PMC9589367
